Source: Rummagene, which extracts columns of genes from supplementary tables. Genes are given as human symbols even where the study used another organism, and not in the table's order.

Genes (7): PPRC1, SLC2A1, NRF1, TFAM, IFNG, PPARA, PHGDH
Column: NIHMS1790452-supplement-supinfo2.docx-0-Gene_target
Caption: Biosystems, Cat# 4309155 was used for qPCR analysis, the primers used are detailed in **Table S1**

Paper: PMC9232967
